Paper: PMC6304868
Gene lists read by software from the paper's tables and supplementary files (Rummagene). Names were converted to human gene symbols, whatever the organism studied; row order is not kept.

Column: OMCL2018-1545784.nxml--Gene_symbol
Caption: HLA-DR, CD14, CD19, CD34, and CD45, as well as for the key marker CD9 (**Table 2**)  Immunophenotype of MSCs derived from the cervixes of young (yC-MSCs) and old (oC-MSCs) patientsHLA-DRCD14CD19CD34CD45CD73CD90CD105CD9
Genes (10): MMP11, POU5F1, JUN, VEGFA, NANOG, SOX2, GAPDH, KLF4, CXCL12, RPLP0

Column: OMCL2018-1545784.nxml--Unnamed_0
Genes (7): CD19, CD9, NT5E, CD14, PTPRC, THY1, CD34
